Paper: PMC11068477
Gene lists read by software from the paper's tables and supplementary files (Rummagene). Names were converted to human gene symbols, whatever the organism studied; row order is not kept.

Column: mmc2.xlsx-Sheet1-TF
Genes (66): PPARA, CEBPB, POU2F1, ETS1, SMAD3, KLF5, CEBPA, ERG, YY1, PGR, MYC, POU2F2, KLF6, YBX1, SREBF1, PAX5, RELA, TWIST1, SOX2, JUN, TP73, TWIST2, TFAP2A, E2F3, NR5A2, ETV4, FOXM1, HIF1A, STAT1, GATA1, OTX2, ATF4, TP53, TFAP2C, SOX10, RUNX2, PPARG, GATA3, E2F1, FOXO3, FOXA1, STAT3, ATF2, ZEB1, SPDEF, ESR1, TEAD4, ZNF687, MYB, PPARD, NR3C1, KLF4, IRF1, MTA3, ETS2, ZNF711, GLI1, MAFF, FOXA2, MBD2, AR, TFDP1, CTCF, MTA1, E2F4, EGR1
